Source: Rummagene, which extracts columns of genes from supplementary tables. Genes are given as human symbols even where the study used another organism, and not in the table's order.

Genes (15): VCL, B2M, ACAN, MMP13, PTPA, MMP3, PTK2, COL2A1, RUNX2, CREB1, MMP1, COL1A2, SOX9, COL10A1, RPLP0
Column: main.nxml--Gene
Caption: ​μl. Previously used equine chondrogenic and hypertrophic markers were analysed for mRNA expression levels (**Table 1**)  List of primers used for quantitative polymerase chain reaction (qPCR) of chondrogenic, hypertrophic and candidate mechanoresponsive genesSOX9RUNX2ACANCOL1A2COL2A1COL10A1MMP13MMP1MMP318sB2MRPLP0CREB1PP2APTK2VCL

Paper: PMC9718125
